Gene lists read by software from the paper's tables and supplementary files (Rummagene). Names were converted to human gene symbols, whatever the organism studied; row order is not kept.

Genes (18): AMPH APCS APOE COL25A1 DBN1 FKBP4 GNB3 GPNMB HTRA1 NDP SLIRP SNRNP70 SNRPA SNRPB SNRPD1 SNRPD2 SNRPD3 SPTBN2
Column: v1.xml-Table_1-Unnamed_2

Paper: PMC5462625
